Gene lists read by software from the paper's tables and supplementary files (Rummagene). Names were converted to human gene symbols, whatever the organism studied; row order is not kept.

Genes (10): C6orf132, CEP128, EIF4G3, NRIP1, PIMREG, SLAMF6, SNTB2, UVRAG, VDAC3, VPS33B
Column: mmr-16-03-2469.nxml--Gene_symbol
Caption: expression between the groups. The top 5 upregulated and downregulated circRNAs are presented in **Table II**  Biological information regarding the top 5 upregulated and downregulated circRNAsUVRAGSLAMF6NRIP1CEP128VPS33BSNTB2EIF4G3FAM64AVDAC3C6orf132

Paper: PMC5548015
